Paper: PMC11948814
Source: Rummagene, which extracts columns of genes from supplementary tables. Genes are given as human symbols even where the study used another organism, and not in the table's order.

Column: 12931_2025_3185_MOESM4_ESM.xlsx-4-Unnamed_4
Genes (13): LCN2, CALR, S100A8, TPI1, SOD2, CSTA, ARHGDIB, S100A4, SERPINB1, MMP9, SERPINB6, RETN, S100A6

Column: 12931_2025_3185_MOESM4_ESM.xlsx-4-Unnamed_12
Genes (11): CP, A2M, LRG1, HP, KNG1, VTN, A1BG, ITIH4, SERPINC1, HPX, GC

Column: 12931_2025_3185_MOESM4_ESM.xlsx-9-Unnamed_1
Genes (26): GC, SERPINB6, SERPINC1, ITGB2, CYBB, A1BG, APMAP, S100A6, RAF1, CP, HP, NAMPT, HPX, GCA, GNAI2, CORO1A, KNG1, LRG1, AZGP1, VTN, ITGAM, A2M, BPI, ANXA3, S100A8, PRR4

Column: 12931_2025_3185_MOESM4_ESM.xlsx-9-Unnamed_2
Genes (18): TPI1, PLS3, SOD2, LCN2, S100A4, MNDA, AZU1, MPO, CALR, RETN, STOM, RAP1B, CSTA, UBE2D3, ITIH4, ARHGDIB, MMP9, SERPINB1

Column: 12931_2025_3185_MOESM4_ESM.xlsx-19-Unnamed_1
Genes (1132): TNF, ZNF208, ABCA13, BHLHE40, MEF2B, FAM220A, SLC24A4, BMF, RAB4B, JPH4, XYLB, TSPAN2, MEFV, BEND7, ICOS, GRIK1, SNORC, SIRPB1, CCDC68, LIN7A, DHFR, MNMIP1, SLPI, TRAT1, PRRG4, APBB1, ZSCAN23, NT5C1A, PPP1R16B, MYO10, MEIOC, NEUROD2, PLET1, EPHA2, KIF13A, UNC79, HSPA13, DRD2, LONP1, ICOSLG, IFI44L, ZDHHC19, ZAN, SERTAD1, NCR1, ZNF331, ZBTB20, SPINK9, C9orf152, HIP1R, NTN3, SMAD7, CLDN20, MYRIP, PRDM5, DCHS1, CAVIN4, PLEKHG4B, SERPING1, CPT1B, TMC4, MUC16, HPSE, HORMAD1, AQP8, CD5, NABP1, RBM47, PTH2R, RAB26, SLC47A2, GEM, FAM20A, ERVFRD-1, BEAN1, RAP1GAP, CNDP1, XAF1, LRRN1, NTRK2, CLVS1, AP5B1, ARL2BP, RSBN1L, ALDH1L2, MRM2, TAOK3, SNX25, TAMALIN, BAZ1A, CPB1, HPD, MBNL2, GPR161, NUDT10, SYT2, ACE2, RBM11, NR4A1, CHIT1, CSNK1A1L, PDIA2, CLEC4C, PGBD1, MEIS3, RNF182, DIRAS1, CSF2RA, TRIM34, LCT, KCNH7, ROCK2, EDC4, JADE3, CC2D2B, CCL3L1, MKNK1, VEGFA, TAS2R40, TNFSF9, FOXI1, SKAP2, NFKB2, HABP4, SH2D4A, FOXC1, EPOP, SLC51A, HOXB9, ST8SIA6, TSHZ2, CARD6, SHOX, ZC3H13, FAM185A, CALD1, TRPV5, BRD1, PPL, PMAIP1, H2BC10, GLI1, RLF, TRIP10, RAB31, MT1G, TRIM9, SGO2, A2M, PROCR, IL1R2, RSRC1, MTARC1, CXCR5, C17orf78, RASAL1, CAPNS2, EEIG1, CXCL2, UBN1, EML1, OVGP1, PPARGC1A, CD163, C16orf89, NQO1, GPHA2, SMIM8, LRRK2, ALPL, FFAR1, CFL2, NR1D2, TMPRSS4, TMEM54, TLR10, P4HA2, GREB1L, GREM2, SPDYE2B, LYPD4, GJC1, NTN1, TG, GORAB, ZNF750, PLIN2, NR2E1, PLK2, HMGN5, ZNF704, SLC1A6, WHRN, ATP1A4, TMEM108, CBLIF, HBG1, PRH1, NSG2, SCML1, CAMP, POLR2J3, RNF24, ASNS, A3GALT2, P2RX2, RDH5, MAGI2, FMO3, STAR, SDCCAG8, SCRG1, ITSN1, CRIM1, GTF2H2, HIF3A, ESPNL, KIAA0825, UNC5D, PALD1, MUSK, UBB, SP110, PADI2, IL10RB, GALNT14, DYNC1I2, KCNN3, SRGAP2B, GUCY2C, CLNK, ARRDC2, CCDC107, GPR37L1, ENTPD3, IL23A, DEFA4, CCDC148, ANKRD34B, TNIP3, IGFBP5, NLRP6, PIK3IP1, PGM5, ZNF395, CAPN3, WHAMM, CRISPLD2, CORIN, MITF, MAP3K20, ZNF578, MROH5, VNN1, CLRN1, MAB21L3, C1QTNF7, MYBPC3, TDRD9, EDDM13, RAB13, NECAB1, SARNP, CYYR1, CBS, SYT15, VSTM2L, DPEP2NB, ANXA3, FCGR2A, SLC52A3, IER3, KCNH5, MROH7, SFRP2, KHDRBS3, ADGB, COL10A1, ASAP2, GSG1L, ASPH, LILRB3, CES3, PRPH2, AMIGO1, FLRT2, INSL6, CD300H, LRRCC1, INO80B, BEST1, TGFA, KYAT1, LRRC17, PTGES, BAZ2B, HEATR5A, MED12L, ZNF20, WLS, SEMA5B, LILRA6, ENTPD1, ACSS3, CC2D2A, LSMEM1, PCOLCE2, NRN1, SNTB2, CYP2E1, MKI67, NOS1AP, ARHGEF38, EEF1A2, WNK3, RASD2, SMO, TEDDM1, BASP1, SCRT2, MOK, NIBAN1, NR4A3, DHTKD1, ABCB1, YES1, IHO1, CIB3, SPDYE13, CXCR6, SALL2, CARD10, DACH1, GPR155, PIGA, SUPT4H1, CFAP210, ANKRD2, KCNJ15, PGAP1, ETV3, KIF4A, TMTC1, ALX4, TICRR, LHFPL4, SASH1, MAP4K4, EPHB2, ADAP2, PLAU, LZTS3, XAB2, STK3, ERVW-1, SLC8A1, IFITM3, HP, MUC2, ARG1, FBXL13, ARSG, MS4A4A, AFF2, PARVA, KCNN1, TMT1B, FAM174B, TLR5, LRRC32, SLIT3, SRPK1, SULT2B1, ZNRF3, STEAP4, RPA4, CKLF, AP3B2, SLC36A2, NLRP12, SERPINE1, DHRS3, ACVRL1, SPDYE21, SATB2, LHX9, ASPHD1, H4C1, SLC13A4, CD6, OTOF, OR52K2, F5, KIAA1217, H2AC15, BNIP3, PROK2, RGPD5, DDIT4, PHF1, KCNB1, NRG2, JUN, PPP1R12A, ADGRE2, MPP2, CEACAM4, ATP1A3, PEX11G, VSIG10, ARL17A, NAF1, PFN4, RBM20, RNASE1, LMTK1, CEP83, BMPER, CRACD, OR6N1, FYB1, SPESP1, TSHZ3, ABLIM1, CAMK4, XCL1, CCDC184, CSF3R, ST6GALNAC2, CAMK1G, BPI, SOX8, SMAP1, ABTB3, CHKB, KY, NBPF19, HDGFL3, HSPG2, SRGAP3, CYP4F3, MUC3A, SPDYE16, MANSC1, FAM162A, CD83, GCNT7, CDRT4, SV2C, JOSD1, DLL1, ERV3-1, PDK4, PGCKA1, PKDCC, DSC2, NOG, AIM2, HIP1, PER1, SNAI1, PCDHGB2, C1QB, TJP2, SUV39H2, CASZ1, DYSF, ZNF117, USP47, BTG3, FBXO24, TNFAIP3, SMTNL1, RALGDS, STARD5, ARHGAP26, NR1D1, TMC1, PRR11, HOOK1, IFNK, CPLX2, PDCD1, COL2A1, SLC4A9, LYVE1, IL1R1, ZDBF2, RASGRP4, CHL1, H2AC18, MYOT, ZNF66, OAS3, CDR2, PNMA2, MIMS1, GASK1A, CYP2A7, DUSP18, ARL4D, LRATD2, CYSTM1, CLEC5A, CD69, GABRR2, SYT5, SPATA1, RNASE2, CATSPERB, ZBTB9, HK2, ITGA11, RPH3A, CYTH3, ZNF165, NKAPL, RSAD2, AGRP, ANOS1, ETNK2, ACP3, ZNF429, SRGAP2C, ROPN1L, RORA, LILRA5, MAP1A, MSH5, HBG2, FAM161A, POLN, RHOXF2, RGS1, ZNF573, PDLIM4, PRRG3, RGPD6, CPA2, TLR6, CIMIP2B, SGO1, NLRP7, CHD5, LRRN2, MMP8, OXT, KIAA0319, BOD1L1, TRHDE, MMRN2, INHBB, TMEM119, PCLAF, OR52B6, TACR1, PCDHGA12, ANKRD37, IRAK2, ADRB1, DOT1L, KIF1B, CFH, ZC3H12A, SPDYE6, PARD3, CAPN13, FABP3, CEP57L1, TNFSF13B, CEP19, CACNG8, LRRC4, MAP2K6, CAMK2B, HID1, LOXHD1, MT2A, CRYBG3, FERMT2, TUBD1, SLC6A7, TP73, CNOT6L, ZNF366, CREG2, ATP8B1, CHAF1A, GCA, IRF9, KIRREL2, IGLON5, SERPINB2, SORCS2, GPR25, H2AC14, TUBA8, CR1, CAMK1, TMEM132A, GPRASP2, DNAH17, TNFRSF13C, BRSK2, FCGR1A, GPER1, CA12, SLC1A3, SERPIND1, PLSCR2, GRID2IP, IFI27, IL27, FUT5, TMEM255B, ARSI, KCNE1, PCDHGB5, FGD4, C1QTNF4, MMP9, SLC25A41, ADM5, HSF2, PCDHGB6, SLC7A5, RLBP1, SBF2, BMX, HRH2, S100A9, LY96, DOCK5, IFFO2, PRKAG1, RIPOR2, EFNA1, ARPIN, CATIP, CCDC170, LY6G6C, MAPK8IP1, SEMA6B, SPC25, NDUFV2, NCS1, ABHD12B, REDIC1, KAZN, PDE6H, P2RY10, NPTX1, PAPLN, VSIG4, PRB4, FGF13, TRIM25, RGPD8, POLR2J2, CLEC4D, CHEK1, DUSP15, TPD52L1, HK3, WDFY3, FZD4, TPST1, IFNL1, SCN4B, ARHGEF26, PDE4D, ZNF736, H2AC19, SIK1, TMEM132E, LTF, SLC11A1, IL17RA, SHH, LRRC70, ESRP2, FBLN1, OLFM4, MT1X, TCAP, AHRR, SLC2A1, SNX9, TMEM144, SOFU1, CHAC1, PLEKHG6, HILPDA, CALB1, ARHGEF7, LRRFIP1, EPN3, LPCAT2, TRIB1, COL6A3, ZBTB47, S100A8, AK9, TNS4, SDC1, TECPR2, FBXO6, CNGB1, ZNF445, CD248, NT5DC4, CRB2, SHE, MYO9A, SMURF1, HIC1, NAV2, LYG2, ZNF219, FOLR3, RSPH3, NEFM, ERMN, HTR1F, MAOB, LIN28A, FLT3LG, PPAN, CD200, SPAG6, ARRDC5, AK4, ASTL, SPAG4, LHFPL5, CERKL, VCAN, NRCAM, RUMY1, TAS2R4, AURKB, SLC35G5, SLC22A4, ALPK1, MAP1B, ABHD5, GBP6, SPDYE2, LEP, RTEL1, LMNB1, PCLO, CDCA2, SYCP2L, TRPA1, GABPB2, SMIM33, WNT7A, UNC5A, FOXB1, GPC3, NSRP1, CD28, NME1, DGLUCY, DAAM2, ZBTB10, SNX7, TNNT1, ANKRD20A1, CD300LD, KIF18B, RELN, PHLDB3, ICA1, NHEJ1, SPATS2L, MVB12B, MTFP1, CASP5, ETFBKMT, PDGFA, C1QC, EVC, GRIP2, GTF2H2C, ANO5, SOCS1, TMIGD3, CACNA1A, FABP6, SCN9A, FBXO39, DNAAF11, ULBP2, CIMAP1A, GPR18, CEACAM6, ZSWIM6, LMNA, RND1, MATN1, PLPP2, PRRT1B, SUPV3L1, MYH16, SPDYE17, CEACAM1, OLAH, H4C9, SPDYE18, CENPE, TSHR, SPDYE10, GRB10, FRK, NOTCH2NLA, SLC1A2, COL13A1, LRRIQ3, ZNF233, FAM167A, CD163L1, ZBTB5, KIRREL3, RIGI, OSBPL1A, ITGAD, PLAG1, CSF3, GLI3, PADI4, FASN, NBPF26, HFE, PPARG, ADAM20, MAB21L2, GNAT2, CRY1, NBL1, CCDC112, NPHS1, S100A12, H2BC6, EXOC3L2, CYP11A1, DAZL, SHISA8, MCEMP1, DEFA3, SMIM35, RMI2, FCAR, CEACAM8, EGR3, COL1A1, MAOA, SEMA3F, SPATA32, SLC22A1, ZNF438, CFAP276, CD177, KCNG2, C1QTNF12, NPIPB13, SVIL, PGPEP1L, CMTM1, PHF10, MSANTD1, CACNA1E, PRG2, CPHXL2, LYPD8, CSRP2, GPR179, DNAJB8, ITPRIPL2, GAL3ST2, LYZL6, JAKMIP1, SIPA1L2, RAB30, KCNH4, TMEM145, ZNF843, MGAM, LIPF, SH3PXD2B, ANKRD61, BACH2, TSPAN16, DEPDC7, P2RX7, COX6B2, CXCR2, IL24, PYDC5, RAD21L1, TNFRSF25, MILR1, LOC102723475, KCNRG, NEU4, TRPM6, C1RL, TNFRSF18, ATRX, CAND2, CEACAM5, CNTNAP3, SLC26A8, PGLYRP1, LRRC19, GCN1, NOTCH2NLB, COL25A1, PTGS2, CCL19, CA5A, RGL4, SEC14L2, LDHAL6A, NSUN7, RPH3AL, C20orf202, ITIH4, SIM2, TCN1, CCDC136, OOSP3, LRRC18, LAYN, EVI5, RPS3A, XKR3, SHOC1, LRRTM2, AMPH, LGI4, DMD, KNOP1, TSPYL2, NRTN, SHROOM3, TRAF4, IQGAP2, N4BP3, GPR141, NMNAT1, F2RL2, FAT2, IRAG1, DENND11, GJA4, KIF7, THSD1, MEGF9, RAD52, DUSP8, ARPC1B, ZBTB21, COQ7, DGKG, HTRA3, LAMB3, PLIN5, PRH2, RALBP1, CHGA, CYP1B1, DDX60L, NAIP, SHOX2, UHRF1, CDKN1A, DRC5, ATP8B4, FBLN2, PMEPA1, NHERF4, PYGL, SLC31A2, RDM1, NELL2, CXCL17, SC5D, PALM3, MFSD2A, DKK3, OPRL1, CDCA5, SLFN12, NUSAP1, ORAI2, MME, COX7A1, ID3, PCDHGA7, TRIM56, SPOCK2, RXFP2, GPR17, DRC8, TREML4, LHX4, H3C11, CLDN2, KLLN, BICDL2, GPR183, COXFA4L3, JCAD, AAMDC, PLCB1, CRISP3, FKBP9, PRKCB, PRSS50, PPARGC1B, GLIPR1L2, LILRB5, PPP4R4, TBC1D14, MT1E, PRRT1, ARHGEF17, GNG10, GPRASP1, CHMP7, ADCY10, ZHX2, RHBDL1, DRAXIN, ZNF256, BRCA1, GPR52, ADAMTS2, MS4A3, COL9A1, ERICH1, ALDH1A2, BSND, HSPA2, ARHGAP29, NQO2, CEP295NL, CEP55, ANXA9, RILPL1, P4HA3, NCMAP, MS4A7, CDC25A, SULT1B1, LTA, KBTBD8, CFAP58, LIF, FAM151B, SH2D6, POU5F2, ST6GALNAC3, BRD3, COL27A1, OLFML1, MCTP1, IGF2, L3MBTL4, SULT1A3, TRIM6, ITGA7, PLB1, PTPRD, COL20A1, CLEC4F, GAREM1, DUSP10, ZNF804A, ANGPTL2, INSC, PHLDA3, UPK2, SPATC1, KIAA1614, SPRY1, RORC, CREB5, SYCP3, IFIT3, CNTN2, APOBEC3A, ITGAM, AXIN2, SLC52A1, P4HA1, E2F8, FABP2, ZNF608, MERTK, ADAMTSL4, HPN, MZT2B, RNASE3, BCL6, PRTN3, CNGA4, TIRAP, RAB12, EPHB1, CERS1, ATP2C2, SYTL4, TERB2, CLSPN, PKMYT1, DPF1, MPPED2, BEX2, ADGRG2, FUT6, ENAM, SHROOM4, DUSP4, CNRIP1, GDAP1L1, TCAF2, S1PR1, CRTC2, UMODL1

Column: 12931_2025_3185_MOESM4_ESM.xlsx-19-Unnamed_2
Genes (6): ELANE, RETN, AZU1, CTSG, C1QA, MPO

Column: 12931_2025_3185_MOESM4_ESM.xlsx-21-This_sheet_lists_the_seven_proteins_identified_as_common_between_the_BALF_and_plasma_proteomics_data_from_the_discovery_cohort
Genes (90): CAPZA2, WDR1, SLPI, PRB4, PRH1, CD53, GDI1, CFL1, TXNDC17, H2BC12, GRIPAP1, UBE2D3, PRB3, GLRX, SRSF3, S100A12, NCSTN, RAP1B, LMAN2, MNDA, CACNA1G, KRT6A, PRG2, VAT1, CPNE3, FCAR, S100P, FAH, GALNT4, ACTC1, PARK7, SERPINA3, OLFM4, CD63, ARHGDIB, SAMD9, ITIH4, ALDH1A1, TPI1, CAMP, PGLYRP1, CA2, HBA1, STOM, APCS, SOD2, FABP4, ALDH3A1, TMEM126A, C6orf58, SERPINB10, SOD1, S100A4, RNH1, YWHAE, PSMA4, GDI2, CALM1, FTL, ARPC2, PPIB, GSR, HPRT1, ITIH2, HMGN2, MACROH2A1, DDTL, SERPINB1, PLS3, KRT5, TGFBI, MMP9, CTSH, MYADM, FKBP1A, PTPRJ, KLK1, STMN1, CALR, APOD, CLU, APEX1, CPPED1, PLD3, CAPZA1, SUMO3, LCN2, FGA, CSTA, SFTPA1

Column: 12931_2025_3185_MOESM4_ESM.xlsx-21-Unnamed_1
Genes (29): TMEM198, C1QA, BCHE, CLEC3B, HBB, ECM1, GALE, VWF, APOA2, F11, SAA2, LRG1, FN1, ACTG1, TTR, CFHR4, TIMP1, LBP, IGFALS, CA1, GP1BA, SERPINA10, SAA1, F9, AHSG, F10, F13B, LPA, ELANE

Column: 12931_2025_3185_MOESM4_ESM.xlsx-21-Unnamed_2
Genes (7): RETN, MPO, HBD, TXN, CTSG, CRP, AZU1

Column: 12931_2025_3185_MOESM4_ESM.xlsx-23-Unnamed_1
Genes (27): F13B, SAA2, F11, BCHE, TMEM198, GALE, LPA, TIMP1, CFHR4, FN1, SERPINA10, ACTG1, GP1BA, TTR, HBB, F9, APOA2, SAA1, ECM1, LBP, VWF, AHSG, F10, IGFALS, C1QA, CLEC3B, CA1

Column: 12931_2025_3185_MOESM4_ESM.xlsx-23-Unnamed_2
Genes (24): KNG1, GCA, HP, ITGB2, CYBB, HPX, ANXA3, ITGAM, PRR4, CP, A2M, S100A8, A1BG, GNAI2, S100A6, GC, SERPINB6, APMAP, CORO1A, VTN, NAMPT, AZGP1, SERPINC1, RAF1

Column: 12931_2025_3185_MOESM4_ESM.xlsx-23-Unnamed_6
Genes (13): PLS3, TPI1, S100A4, UBE2D3, SOD2, SERPINB1, STOM, CALR, MNDA, RAP1B, ARHGDIB, CSTA, ITIH4
